Paper: PMC11653668
Source: Rummagene, which extracts columns of genes from supplementary tables. Genes are given as human symbols even where the study used another organism, and not in the table's order.

Column: ADVS-11-2400133-s005.pdf-0-SUZ12P
Genes (35): AKAP9 ANKRD1 ATN1 ATRX BOD1L1 CENPE CENPF CEP290 CNFN EIF5B EXOSC6 FAM131C FXR2 GOLGA4 GOLGB1 HES7 HOXD9 IRF2BP1 KLHL17 NEXN NSRP1 NUMA1 PAQR6 PCNT PCSK1N RBBP6 RRBP1 SLC6A8 SPINK5 TMSB4X TOMM40 TRIM56 UACA YJEFN3 ZC3H13

Column: ADVS-11-2400133-s005.pdf-1-PPIG
Genes (41): ADRA2C AHNAK ANKRD2 APOA1 ARID4A ASPHD1 BDP1 BICDL2 C1QL1 CACNG8 CEP164 CEP250 CFAP210 CHST14 DDX51 EMILIN2 ERICH1 FAM89B FBXL6 FHAD1 FLT3LG GPR137 HEXD HOXA6 KAT2A LENG8 LUC7L MAPK15 MKI67 PABPC1L PGGHG PITPNA PNN PUS1 PWWP2B SPHK1 TBKBP1 TCF7L1 UFSP1 VPREB3 ZNF692

Column: ADVS-11-2400133-s005.pdf-2-CCDC18
Genes (45): ADCK2 ATG16L2 BTBD6 C11orf96 C1orf216 CCDC88A CDR2L CNTRL CPNE7 CRYGD DBP DPH7 FAM50B FUS GCC2 H2AX LPAR2 MAN2C1 NAGPA NEFM PAGE2B PALM3 PANX2 PDIA2 PDX1 PILRB PLBD2 PNISR PRKCG PROCA1 RRS1 SHISA8 SLTM STX4 SURF1 SYNE2 TAF6L TCEA2 TIGD5 TMEM17 UBALD1 ZDHHC1 ZNF605 ZNF688 ZNF703

Column: ADVS-11-2400133-s005.pdf-3-XCL1
Genes (45): BLOC1S3 CACNB3 CCAR1 CCDC150 CCL27 CDC16 D2HGDH DCAF15 ENO3 EVA1B GOLGA2 HNRNPU HOXA4 IQGAP3 IRX3 KCNJ11 KIF7 LIN7B LLGL2 LTB4R MAST2 MCOLN3 NANOS1 NIBAN2 NIN NRN1L PHF19 SCNN1D SH2B1 SHC2 SLC25A2 SMOC1 SOX18 SPIRE2 TAMALIN TEPSIN TFEB TRIM47 TRNP1 TWIST1 U2AF2 UCN USP27X VWA1 XYLT2

Column: ADVS-11-2400133-s005.pdf-4-SSBP4
Genes (44): ACADS AVEN BCAM BPTF BTN3A3 CALD1 CEP135 CGN CHD3 CLDND2 CTF1 DOLK DUSP9 ENOSF1 FANCE FBLL1 FGFRL1 LSR MATN4 MTMR1 NES NPDC1 NXPH4 PROSER2 RBM25 RBM41 RILP SEMA4A SIX5 SLMAP SPRN STAC3 TNK2 TRIP11 UNCX UPF2 UTF1 UTP14A WHAMM WTIP ZBTB47 ZGLP1 ZNF331 ZNF839

Column: ADVS-11-2400133-s005.pdf-5-GMFG
Genes (45): ASPNAT ATF5 C1orf54 C2CD4C CAMKK2 CGNL1 CIMAP1D CLDN15 CORO6 CSPG5 DSP FBXL14 GLIS2 GOLGA2 GPR161 HES5 HMGN5 HNRNPU HOXC8 IZUMO4 KHDC1 KLF16 LCAT NT5M OPN5 PELI3 PHF21B PIF1 PRRC2C RAB35 REV1 RGS12 SBK1 SEC31B SGSM2 SHF SLC12A9 SLC2A11 TAF1C TAGLN TAOK3 TARBP1 TCOF1 TSLIG3B UPF3B

Column: ADVS-11-2400133-s005.pdf-6-ZNF777
Genes (43): BAZ2B C3orf62 CACTIN CDK11B CHD2 COL7A1 CORT CRTC2 CYSRT1 DMPK DOCK6 DST EPOP GRIK5 HSPB3 ITIH4 KCNJ4 KRABD3 LRRFIP1 MIA3 MSRB2 MTA1 NALF2 NKX2-2 NKX3-2 NOVA1 NOVA2 NT5DC2 PCM1 PDZD4 PFN4 PIGZ PRR22 RRP12 SCARF2 SLC39A1 SLC5A5 SOCS7 SRM SRRM2 TRIM45 UQCC5 WIPF2

Column: ADVS-11-2400133-s005.pdf-7-NCKAP5
Genes (44): ABHD12 AP3B2 ATP1B2 BAZ1B BORCS6 C19orf81 CCDC8 CHD7 CLASRP DEXI DTX2 EGR1 EIF4H EXT1 IGFBP4 INPPL1 KIF26A LIME1 LRMDA MST1 MUC1 NAPRT NASP ORAI3 PJVK RAB32 RAD50 RIPK4 SLC25A2 SLC38A7 SPEN ST3GAL2 STAT2 SYT5 TAF1 THAP4 TMEM18 TMEM44 TMEM54 TMEM91 TSPAN10 YLPM1 ZNF234 ZNF746

Column: ADVS-11-2400133-s005.pdf-8-THAP11
Genes (46): ADAM11 AHRR AKAP12 ANKRD1 AZU1 CABP1 CCDC88B DACT3 DNLZ EHBP1L1 EPB41L3 FAM193B FZD8 GDPD3 GPR20 GRK5 HIRIP3 IDUA INTU LAMB1 LRRC73 LTB4R2 LTC4S MAP4K4 MEGF6 MTCL1 MYH10 NGEF PLEC PLK5 PRP4K RBPMS RING1 SACK1H SEMA3B SFSWAP SLK SNORC TATDN2 TBX6 TDRP TSPYL4 TUT7 VAC14 ZCCHC3 ZNF721

Column: ADVS-11-2400133-s005.pdf-9-RBM28
Genes (46): ACAP1 AMH CBX6 CCNE1 CIMAP1C CPAP DEFB1 DUSP7 EMX1 EXO5 FOXD2 GALNT6 GFOD1 GRIPAP1 GRK4 HOXD11 LINGO1 LRRIQ1 LYPD1 MAGI3 NANOS3 NEMF NRG4 PMEPA1 PNMT PRRT3 PRRT4 PVRIG RIIAD1 SAFB2 SIM2 SMC6 SMPD3 SORBS3 SUGP2 TAF15 TCEAL7 TLCD2 TNIP1 TP53BP1 TRIM41 TRIM54 TRIOBP VPS18 ZIC2 ZNRF3

Column: ADVS-11-2400133-s005.pdf-10-PPAPDC
Genes (45): ASIP C6orf141 CAPS CATSPER1 CC2D1A CDH24 CEBPD CELF5 CEP152 CHKA CHTF18 CTDP1 CUEDC1 ESF1 FGF9 GFI1 GIPC1 GPT GRIN2D HEG1 HOXD4 HSPBP1 KCTD15 KTN1 MBD6 MNS1 NAIF1 NLGN2 PNMA6A PRKCD ROCK2 SEPTIN9 SFXN5 SLX9 SMYD3 SPG7 SPMAP1 SYCP2 TUBB4A TUSC1 UTP14C VGF ZBED3 ZNF385A ZNF579

Column: ADVS-11-2400133-s005.pdf-12-SLC9A3R
Genes (41): ANXA9 ASPDH ATG4B ATRIP C2CD2L C8orf58 CATSPER1 CBX4 CCNY CLCN6 DLG5 ESRRA FCSK GAK GPR143 INHA KIF20B MC1R N4BP1 NCOR1 NECAB2 NOL8 PHLDA2 PI4K2A PLCB4 PRR15 REPIN1 RHBDL1 RPS6KL1 RSF1 SEMA6C SMOX SNRNP70 SOCS1 SPINDOC STAC2 TRIM7 TYSND1 WNT3A ZBTB45 ZFAND3

Column: ADVS-11-2400133-s005.pdf-13-CELSR3
Genes (36): ASIC3 BBC3 BRPF1 CBLN1 CCDC174 DOC2A DYNC2I1 E2F4 EIF3A EPB41L4A EXOC3 FADS3 KIF15 LGALS9 LRP3 LUC7L3 MAL2 MAP7D1 MSI2 MXD4 NAT14 NISCH NTN1 PAQR4 PIANP PRRG2 PTPN18 RAB11B RPS28 RTF1 SAP30 SLC25A4 SLC35G2 SMC3 TRIM11 WNT5B

Column: ADVS-11-2400133-s005.pdf-14-DOK3
Genes (41): ACTA1 ARID4B ATG2A CD37 CERS1 CHD1 CNNM1 COL5A1 DHFR2 DPP9 EVL FAM149A HAP1 HSPB9 JRKL KCNQ2 KDM5C LGI3 MAP7 MPPED1 MTSS2 NECTIN2 NIPAL2 OGFRL1 OLIG2 PFKFB1 PHC2 PHF2 PKDCC RASL10B RHPN1 RP1L1 SHANK3 SMPD1 TOP1 TRAPPC14 TSC22D4 VIPR1 ZBTB4 ZNF638 ZNRF1

Column: ADVS-11-2400133-s005.pdf-15-PPP1R35
Genes (41): APOLD1 ARHGAP45 BEGAIN CCDC78 CFAP53 DNM1 F8A1 FOXF1 GPR135 GPR153 HOXC9 HOXD13 IRAK1 LENG9 MAP1A MDN1 MEGF8 MTRFR NFATC2 NOX1 NYNRIN OGFR ORAI1 PDCD7 PHF12 PLCB3 PPP6R2 PRR14L RASEF RDH10 SPTBN1 SUPT6H TEX29 TF TNRC18 TP73 TPRN UBALD2 YTHDF1 ZNF594 ZNF837

Column: ADVS-11-2400133-s005.pdf-16-ENDOG
Genes (42): CAPN15 CLRN3 COLEC12 CREG2 CTU1 DNASE1 DUSP8 EXOSC4 FAM133B GAS2L1 GPR35 KCNG1 LAMP1 LSM14B MAP3K1 MMP9 MXRA7 OBSCN PARD6G PAX2 PBX1 PGRMC2 PKD2 PSD RIPK4 RPS6KA4 RSAD1 SAMD10 SCN4A SFRP5 SOBP SOX2 SUN2 TEKTIP1 VSTM2B VSTM2L ZDHHC8 ZFP36L2 ZNF320 ZNF426 ZNF518B ZNF883

Column: ADVS-11-2400133-s005.pdf-17-HCG11
Genes (45): APBA2 ARL8A CCDC137 CCM2 CHMP4B CTIF DNAJC2 EVC FOXA3 GAR1 GRIP2 GRK2 HOXC6 IL20RB KLF2 LHX2 LIMS2 LMOD1 LPCAT4 LRATD2 LRRC47 LRRC4B MAFB MECOM MYO9B NAV1 NR2F6 PACS1 PALM2AKAP2 PATL1 PHF23 POM121 POM121C PXN SBSPON SMOX SPPL2B SREBF1 TENM1 WNK2 ZFHX3 ZNF414 ZNF503 ZNF598 ZNF814

Column: ADVS-11-2400133-s005.pdf-18-KDM2A
Genes (48): ACTL6B ADARB1 AXIN1 C12orf71 CACNB1 CCDC146 CHGA CIART CLIP1 CYP27C1 DAG1 DHX38 DLX1 EPHB1 FGF2 FOXP4 FUT3 GNAO1 HPS6 KPNB1 LAT LIN28A LMTK3 MACF1 MMD2 MSL1 NCR3LG1 NEURL1 NKTR NOXA1 OGT OSBPL7 PCYT1B PFDN6 PKD1 RRAGC SDF4 SFPQ SLC5A10 SMC4 UBL4B USP22 WBP1L WNK4 ZNF500 ZNF771 ZNF830 ZNF853

Column: ADVS-11-2400133-s005.pdf-19-WBP4
Genes (45): ABCD1 AKT2 ANPEP ASIC1 BEX1 BRD7 CARD9 CBX7 CDC25B CENPV CIRSR CLEC4F DDA1 DDX17 ECM1 EFNB1 FABP7 FRAT2 HES6 HMX1 HNRNPD HOXD10 HSPA1B KIF13B LPCAT1 LRRC37A MARK4 MCOLN2 METTL1 MSX1 NELFB NRL PPIP5K1 PRR7 RBM10 SAV1 SIN3B SLC25A4 SLC35G1 SLITRK3 SNAPC4 SOX12 TMEM74 ZHX3 ZNF580

Column: ADVS-11-2400133-s005.pdf-20-ZRSR2
Genes (53): ACSS3 ANKS6 BAP1 BMS1 CCDC85C CCKBR CMTM4 EEA1 ENTPD1 ENTPD2 ETS2 FGFBP3 FKBP2 GIPR GLI4 GP1BA HIGD2B HRCT1 IL17B IWS1 LECT2 MAP4 MAP9 MMP24 MNT MYH9 MYL11 NEK8 NRARP OXTR PCLO PITX1 PLCE1 PPM1N PTOV1 RSRC2 SELENOO SHOX2 SNF8 TACC3 TCAP TEAD3 TRAF5 TRIM33 TUBA8 UPF3A USF2 WAS WRNIP1 ZFTRAF1 ZNF260 ZNF566 ZNF784

Column: ADVS-11-2400133-s005.pdf-21-PRPF38B
Genes (44): AMT ARID1A BAHCC1 BRCA1 C1orf122 C2orf68 C9orf78 CEP350 CRYBB3 EPHA8 FAM110A HBA1 HOXB5 IMPA2 INO80B KCNC1 LCN2 MBD2 MDC1 MSI1 MYH3 PHF3 PTAFR RHOU RHOV SCAND1 SETD5 SLC24A1 SLC25A2 SLX4 SPEG STX2 TLN1 TNKS TRIM65 TSPYL2 TTF1 VAMP2 VEGFA VPS53 ZAP70 ZBTB43 ZNF467 ZNF529

Column: ADVS-11-2400133-s005.pdf-22-KREMEN
Genes (42): AARS2 ANKRD6 CAPNS1 CHCHD1 CRTC1 DUSP15 EBF4 FBXO31 FZD2 GIPC3 IQSEC1 LTBP4 MAFA MIER2 NCKAP5 NCLN NCOA1 NHLH1 NINL NIPBL NPB NPTX1 PBRM1 PLAAT1 PNPLA2 PRRT2 RAI1 RECQL4 RMI2 RNF166 SEC63 SIPA1L2 SOX3 SUPT16H TAF4 TCAF1 TERF2 TSR3 WIPF3 ZBTB18 ZNF213 ZNF37A

Column: ADVS-11-2400133-s005.pdf-23-LOC1001
Genes (46): ALMS1 BAZ1A BMP7 BTBD2 BTNL9 C2orf72 CFAP44 CHML COLGALT1 CSAD DNAJC5G DPY19L1 ECI1 ELFN2 EMD GNB3 HES1 HLX KMT2A MAML3 MAP2K7 MLLT1 MRPL41 MZT2B POU4F1 PPP2R3C RBM26 RBM5 RCCD1 RNF44 RPUSD1 SAFB SMAD9 SMC1A SPTAN1 SRCAP STRN4 TBX3 TCF7 TEDC1 TSPAN18 TTC14 USP35 WSB1 ZFHX2 ZNF324

Column: ADVS-11-2400133-s002.pdf-0-RPPH1
Genes (35): BLOC1S4 BRI3BP BTBD6 CHMP4B CMTM8 CRLF1 FAM110A FAM131C FKBP1B FZD9 HMX1 HOXB2 HPS6 IGFBP6 INSM1 MPND NPPC OR51B6 PCSK1N RCAN1 RILP SAP30 SENP3 SFT2D3 STK39 TLE5 TLNRD1 TMEM259 TUSC1 UNC93B1 VAX2 VEGFB VPS37D WFDC3 ZBTB18

Column: ADVS-11-2400133-s002.pdf-1-CRLS1
Genes (46): ACBD3 ANKRD1 BRD7 C9orf40 CAPN10 CEBPA CITED4 CNKSR3 CTSF CYTH3 D2HGDH DMWD DNAJB2 DNAJC2 EID2B EMID1 FAM184A FBLL1 FOXF2 HMX2 IL18 KAT8 KLRG2 KRT10 MAJIN MANEAL MAP2K1 MMP24 NECAB3 OGA PEX7 PIP5K1B PPP2R5A PURA PUS1 RBM38 RCCD1 RRAS2 SGPP2 SLC12A9 SLC25A2 SLC30A5 SSBP4 TTC19 ZCCHC3 ZNF205

Column: ADVS-11-2400133-s002.pdf-2-NXN
Genes (44): ACAP3 AGAP3 AUH BAMBI C11orf68 CRIP1 CTCF FOXD3 HOOK1 HRK ING2 KREMEN1 LEMD2 LPCAT1 LSM14B MBD2 MBTD1 MLYCD MTTP NCS1 OLIG2 OPN5 OXLD1 P3H3 PHF23 PLCL2 RASL10A RGCC RHOV RIPPLY2 SLC25A2 SOCS1 SOX2 SPHK1 SPRY2 TFPT TMEM74 TNIP1 TTLL12 TXNRD2 WT1 ZBED3 ZNF554 ZNRF2

Column: ADVS-11-2400133-s002.pdf-3-C9orf30
Genes (42): ACADS ADGRG2 ADGRL1 AFDN CCDC3 CERK CHMP3 CLK2 CNOT11 EFNB1 EXOSC6 FEZ2 FIZ1 HEXD HOXB4 HOXC6 INSL3 LRMDA MAP2K4 MAPK9 MYEOV NECTIN3 NPFF NRL NT5M NUP153 PALM3 PFN4 PKP4 QKI RGS7 RNF19B SLC6A8 SMPD1 SNX12 STXBP6 SUZ12 TCEAL3 TRIM65 TUSC3 UBTD2 ZCCHC2

Column: ADVS-11-2400133-s002.pdf-4-ZNF362
Genes (42): ATF5 C6orf120 CCDC92 CCM2 CD68 CD74 CHPF CIB3 CSPG5 DIAPH2 DUSP15 DYRK1A E2F4 FBXO2 FZD8 LONRF1 LRCH2 LRFN3 LRP11 MED26 NFE2 NPY OGFRL1 PAOX PPP3CB PPP4R2 PROSER2 PSMG4 PWWP2A ROCK2 SIAH2 SLC30A1 SRSF9 STK17A TMEM65 UBE2H UBE3A USP7 VWA1 ZC3H18 ZNF217 ZNRF1

Column: ADVS-11-2400133-s002.pdf-5-IRF2BP1
Genes (43): ASAP2 B4GALNT2 BICDL2 C11orf91 CCNJL CEP55 CFAP410 CHGA CHPT1 CHST8 CLMP CNNM2 CRACR2B CRTC2 CWC25 DONSON DORIP1 DUSP22 E2F3 GPR153 GXYLT1 IRX4 IRX5 KLF2 MTSS2 NIM1K NMB OVGP1 PSCA RHOQ RNF166 RP9 SAFB2 SELENOP SH2D3A SH3BP5L SLC49A4 SMOX STYK1 TMEM17 VSIR ZCWPW2 ZNF497

Column: ADVS-11-2400133-s002.pdf-6-NOG
Genes (44): AGFG1 ALKAL2 CHML CRK CTDP1 DENND6A DNAJC2 ERO1A ESRRA FAM168B FKBP11 GGA2 GPR33 HECTD1 HOXA3 IGDCC3 ITPKA JAG2 KCNS3 KLF3 LRP10 MMP17 MOB2 NKX6-1 PILRA RBM26 RCC2 RDM1 REM2 RNF103 SLC25A2 SMAD4 SNTB2 SPATA24 SPIRE1 SPNS1 SREBF1 SRSF12 STOX2 TEAD3 TIMP3 UAP1L1 USP12 YAP1

Column: ADVS-11-2400133-s002.pdf-7-FAM122A
Genes (44): BRF1 CAMKK2 CDS1 COL6A2 EBF4 FAABTP FADS3 FCER1G FGF8 FZR1 GPR135 GPR157 IFI27L1 IL17D KCNE5 KLF15 KLK8 LPAR3 LRRC3 LSR MAP4K4 MRC2 MT1X NAA38 NPTX2 PHETA1 PPRC1 PRKCD RADIL RILPL2 SCARF2 SHB SLC25A2 TBCD TNIP2 TNK2 UBA2 ULK1 UPF3B VSTM2L WNT11 ZNF333 ZNF711 ZNF837

Column: ADVS-11-2400133-s002.pdf-8-TEF
Genes (45): ACSS1 ADA ANKLE2 ARID4A CANT1 CFAP96 CIRSR CNOT6L COBL CUEDC1 DOLK EPHB1 EPHB2 FERMT1 FLI1 GAS1 GLI1 HOXA5 ITGB5 JMY KCTD1 KLHDC1 LARGE2 LENG1 LSM11 MELTF MSC NAF1 NFKBIL1 NME9 NOL4 POMGNT2 PPP1R3E RILPL1 RIPK4 SCARA5 SLC22A1 SLC35G5 SMAD6 SOX9 STARD7 SWAP70 TLE2 TMEM18 TRIB3

Column: ADVS-11-2400133-s002.pdf-9-SGPP1
Genes (25): BSPRY CABIN1 CBX7 CD82 ESRRB FBXO46 FUBP3 HOXA10 KBTBD2 MAF NFE2L1 PAQR3 PIGQ PPIG PXDC1 RAB4A RHOU SFN SNX7 SPSB4 SYNGR3 USP6NL ZBTB44 ZNF367 ZNF783
